Source: Rummagene, which extracts columns of genes from supplementary tables. Genes are given as human symbols even where the study used another organism, and not in the table's order.

Genes (6): ACTB, PTPA, PTPN11, ALPL, TFRC, FTL
Column: 41598_2020_Article_59478.nxml--Gene
Caption: Expression analysis of alkaline phosphatase (ALPL); ferritin light chain (FTL); serine/threonine protein phosphatase **2**  Primer sequences used in RT-qPCRACTBReverseALPLFTLPP2APTPN11TFRC

Paper: PMC7026144
